Paper: PMC4691747
Source: Rummagene, which extracts columns of genes from supplementary tables. Genes are given as human symbols even where the study used another organism, and not in the table's order.

Column: supp_gr.184648.114_Supplemental_File_1.tsv--RP
Caption: Supplemental Material
Genes (79): RPS26, RPL23A, RPL27A, RPL23, RPL35A, RPS4X, RPS14, RPL13, RPS15A, RPS12, RPS3, RPS19, RPL17, RPL7A, RPS11, RPL18A, RPS29, RPL11, RPS16, RPL38, RPL14, RPL24, RPL19, RPL26, RPL41, RPL13A, RPL22, RPS18, RPL37, RPS15, FAU, RPS7, RPL9, RPS3A, RPS13, RPL35, RPL30, RPLP2, RPL10, RPLP1, RPL36, RPL28, RPS27, RPL37A, RPL29, UBA52, RPS21, RPS25, RPL36A, RPL32, RPS20, RPL18, RPL21, RPS5, RPL15, RPS8, RPL5, RPLP0, RPL31, RPL6, RPS10, RPS6, RPS28, RPS9, RPL3, RPS23, RPSA, RPS2, RPL34, RPS27A, RPL4, RPL7, RPL27, RPS17, RPL10A, RPL12, RPL39, RPL8, RPS24
